Paper: PMC9352621
Source: Rummagene, which extracts columns of genes from supplementary tables. Genes are given as human symbols even where the study used another organism, and not in the table's order.

Column: 18_2022_Article_4491.nxml--Molecule
Genes (9): KIR3DS1 HLA-E KIR2DL4 KIR2DS4 LILRB1 HLA-G LILRB2 HLA-F CD8A
